Paper: PMC10033597
Gene lists read by software from the paper's tables and supplementary files (Rummagene). Names were converted to human gene symbols, whatever the organism studied; row order is not kept.

Column: Table_1.xlsx-S1-Table_S1_Summary_of_200_recognized_inflammation-associated_genes
Caption: normalized gene expression data. Clinical information of virus-related liver cancer patients was shown in **Table S2**  Click here for additional data file
Genes (200): ABCA1, ABI1, ACVR1B, ACVR2A, ADGRE1, ADM, ADORA2B, ADRM1, AHR, APLNR, AQP9, ATP2A2, ATP2B1, ATP2C1, AXL, BDKRB1, BEST1, BST2, BTG2, C3AR1, C5AR1, CALCRL, CCL17, CCL2, CCL20, CCL22, CCL24, CCL5, CCL7, CCR7, CCRL2, CD14, CD40, CD48, CD55, CD69, CD70, CD82, CDKN1A, CHST2, CLEC5A, CMKLR1, CSF1, CSF3, CSF3R, CX3CL1, CXCL10, CXCL11, CXCL6, CXCL8, CXCL9, CXCR6, CYBB, DCBLD2, EBI3, EDN1, EIF2AK2, EMP3, EREG, F3, FFAR2, FPR1, FZD5, GABBR1, GCH1, GNA15, GNAI3, GP1BA, GPC3, GPR132, GPR183, HAS2, HBEGF, HIF1A, HPN, HRH1, ICAM1, ICAM4, ICOSLG, IFITM1, IFNAR1, IFNGR2, IL10, IL10RA, IL12B, IL15, IL15RA, IL18, IL18R1, IL18RAP, IL1A, IL1B, IL1R1, IL2RB, IL4R, IL6, IL7R, INHBA, IRAK2, IRF1, IRF7, ITGA5, ITGB3, ITGB8, KCNA3, KCNJ2, KCNMB2, KIF1B, KLF6, LAMP3, LCK, LCP2, LDLR, LIF, LPAR1, LTA, LY6E, LYN, MARCO, MEFV, MEP1A, MET, MMP14, MSR1, MXD1, MYC, NAMPT, NDP, NFKB1, NFKBIA, NLRP3, NMI, NMUR1, NOD2, NPFFR2, OLR1, OPRK1, OSM, OSMR, P2RX4, P2RX7, P2RY2, PCDH7, PDE4B, PDPN, PIK3R5, PLAUR, PROK2, PSEN1, PTAFR, PTGER2, PTGER4, PTGIR, PTPRE, PVR, RAF1, RASGRP1, RELA, RGS1, RGS16, RHOG, RIPK2, RNF144B, ROS1, RTP4, SCARF1, SCN1B, SELE, SELENOS, SELL, SEMA4D, SERPINE1, SGMS2, SLAMF1, SLC11A2, SLC1A2, SLC28A2, SLC31A1, SLC31A2, SLC4A4, SLC7A1, SLC7A2, SPHK1, SRI, STAB1, TACR1, TACR3, TAPBP, TIMP1, TLR1, TLR2, TLR3, TNFAIP6, TNFRSF1B, TNFRSF9, TNFSF10, TNFSF15, TNFSF9, TPBG, VIP

Column: Table_1.xlsx-S4-Table_S4_Spearman_correlation_analysis_of_the_47_IRGs
Caption: normalized gene expression data. Clinical information of virus-related liver cancer patients was shown in **Table S2**  Click here for additional data file
Genes (45): AQP9, CCL20, CCL22, CD14, CD70, CLEC5A, CSF3R, CXCL6, EMP3, F3, FFAR2, GABBR1, GPC3, HAS2, ICAM4, IL1B, ITGB3, ITGB8, LAMP3, LIF, LPAR1, LTA, LY6E, MEP1A, NAMPT, OLR1, OSM, P2RX4, PDPN, PLAUR, RGS1, RNF144B, ROS1, SEMA4D, SLC1A2, SLC4A4, SLC7A1, SLC7A2, SPHK1, TIMP1, TLR3, TNFAIP6, TNFSF15, TNFSF9, TPBG

Column: Table_1.xlsx-S4-Unnamed_1
Caption: normalized gene expression data. Clinical information of virus-related liver cancer patients was shown in **Table S2**  Click here for additional data file
Genes (44): ADORA2B, AQP9, CCL2, CCL20, CCL22, CD14, CD70, CLEC5A, CSF3R, CXCL6, EMP3, F3, FFAR2, GABBR1, GPC3, HAS2, ICAM4, IL1B, ITGB3, ITGB8, LAMP3, LIF, LPAR1, LTA, LY6E, MEP1A, NAMPT, OLR1, OSM, P2RX4, PDPN, PLAUR, RGS1, RNF144B, SEMA4D, SLC1A2, SLC4A4, SLC7A1, SLC7A2, SPHK1, TIMP1, TNFAIP6, TNFSF15, TNFSF9

Column: Table_1.xlsx-S6-Table_S6_The_prognostic_values_of_47_IRGs_in_virus-related_HCC_patients
Caption: normalized gene expression data. Clinical information of virus-related liver cancer patients was shown in **Table S2**  Click here for additional data file
Genes (47): ADORA2B, AQP9, CCL2, CCL20, CCL22, CD14, CD70, CLEC5A, CSF3R, CXCL6, EMP3, F3, FFAR2, GABBR1, GPC3, HAS2, ICAM4, IL1B, ITGB3, ITGB8, LAMP3, LIF, LPAR1, LTA, LY6E, MEP1A, NAMPT, OLR1, OSM, P2RX4, PDPN, PLAUR, RGS1, RNF144B, ROS1, SEMA4D, SLC1A2, SLC4A4, SLC7A1, SLC7A2, SPHK1, TIMP1, TLR3, TNFAIP6, TNFSF15, TNFSF9, TPBG
